Source: Rummagene, which extracts columns of genes from supplementary tables. Genes are given as human symbols even where the study used another organism, and not in the table's order.

Genes (19): CAMSAP2 ATP2B4 TCOF1 IFITM2 ITIH6 PHTF2 NUCKS1 SMYD5 GTPBP2 SCAMP3 FMNL2 OR9G1 MAN1A2 GOLM1 ABI1 LCMT2 GSTM3 NCMAP PLA2G4A
Column: main.nxml--Gene_symbol_human
Caption: to 111. After extensive re-annotation, only 23 of the DE genes from both studies (**Table 2**)  Gene annotation dataSCAMP3NUCKS1GSTM3IFITM2CYP2C49MIR16-2MIR9-3MAN1A2OR9G1SMYD5GTPBP2LCMT2ATP2B4PHTF2PLA2G4ALRRC37A6PCAMSAP2ABI1FMNL2ITIH6GOLM1TCOF1NCMAP

Paper: PMC4909839
